Paper: PMC8044321
Gene lists read by software from the paper's tables and supplementary files (Rummagene). Names were converted to human gene symbols, whatever the organism studied; row order is not kept.

Column: fped-09-631329.nxml--Gene
Caption: and T lymphocyte self-tolerance (69–71). Main genes involved in these forms are summarized in **Table 2**  The main altered genes described in the monogenic forms of SLE and corresponding phenotypeC1qC1rC1sC2C4DNASE1DNASE1L3TRAPMDA-5TREX1SAMHD1PRKCDRAG2CD95
Genes (12): RNASEH2C, SKIC2, ISG15, POLA1, IFIH1, RNASEH2A, TREX1, SAMHD1, RNASEH2B, RIGI, ACP5, ADAR

Column: fped-09-631329.nxml--Locus
Genes (11): DNASE1L3, FAS, PRKCD, C1S, SAMHD1, C3, ACP5, C1R, TREX1, RAG2, C2

Column: fped-09-631329.nxml--Protein
Genes (11): PRKCD, FAS, DNASE1, IFIH1, TREX1, DNASE1L3, C4A, SAMHD1, C2, TRAP, RAG2
